Paper: PMC3395889
Gene lists read by software from the paper's tables and supplementary files (Rummagene). Names were converted to human gene symbols, whatever the organism studied; row order is not kept.

Column: TOORTHJ-6-250.nxml--Sagittal_Diameters_of_Spinal_Canal_mm
Caption: **4**  Mean ± SD Values for the Distance Between Spinal Canal and Transverse Foramens (dSC-TF). Significant Differences (p<0.05) were Detected at C2, C3, C4 Levels of the Cervical Spine (Bold)RightMaleC1C2C3C4C5C6C7
Genes (5): C2 C3 C4A C5 C6
